Paper: PMC12799947 (part 2 of 2)
Gene lists read by software from the paper's tables and supplementary files (Rummagene). Names were converted to human gene symbols, whatever the organism studied; row order is not kept.

Column: mmc2.xlsx-Table_S3-Unnamed_8
Genes (702): ANXA1 COL9A3 EPGN SEMA6A HMGB1 IFNA1 CLEC11A YARS1 NXPH2 EFNB1 NPS IFNA10 INHBC IL9 INSL5 VEGFC SLIT1 BDNF CCL18 APLN GDF9 ARF1 CCL20 ADAM2 SEMA5A TIMP2 NTS LTB TNFSF8 EFNA2 MUC2 GCG PKM IL11 VTN ICAM5 NAMPT MMP12 HSP90AA1 BCAN IGFBP4 SEMA4D CRH IFNW1 AMELY C6orf15 JAG1 ICAM2 WNT3 IL6 LTF RBP4 SEMA3G DEFB4B EDN1 CRIPTO IL1A ACE CXCL5 WNT4 CALM2 BTLA PGF VEGFA KISS1 CTF1 SFRP1 PSEN1 TNC ITGB3BP TNFSF14 CALCA DLL4 F12 LRP1B APOE IL4 INHA COL6A2 EFNA3 DKK1 CRP S100A8 IFNL2 F11 CUBN ALOX5AP FLT3LG COL8A1 CSHL1 PSAP MMP1 FGF23 LAMB2 SCGB3A2 FGA GZMB CCL23 LY6G5C COL4A1 PDAP1 CGA FIRRM COL5A2 GHRH RSPO4 CP DEFB4A SEMA4G HEBP1 HSPG2 ADCYAP1 PTMA CCL3 MADCAM1 NMS LIPC LAMA2 IHH AGRP GAL THBS1 NPY NPNT CD14 SEMA4F C1QTNF1 F13A1 MMP2 COL4A5 TNFSF11 SEMA3A SLIT3 FGB TPH1 RTN4 FGF1 LYPD3 F9 SCT LAMA4 GUCA2B IL7 LCN2 VASP PPY NPVF CXCL3 RSPO3 PODXL LEFTY2 C4A CALM1 CD34 COL3A1 UBA52 LAMC2 IL19 FGF22 HLA-A TGFB1 OXT DSCAM SEMA4B THPO FGF2 TNFSF4 AVP VCAN C3 PTGS2 PDGFC HSPA1A GPC3 SCGB3A1 GDF10 GREM1 PTN FGF10 IL23A NPPC GIP ORM1 GPI LAMB3 IGF1 LIN7C OBP2A HHIPL2 COL4A3 ANGPTL1 LACRT PROS1 SHBG UTS2B IL26 CXCL10 TNFSF15 FGF5 PAPLN IL17B MFAP5 PCSK9 CDH1 COL18A1 JAG2 CXCL8 WNT2 AREG IL25 FGF12 CCL26 TCTN1 FBLN1 OLAH FGF4 PROK1 XCL2 BMP8B BTC CCL2 IL24 IL34 TGFB2 FGF8 AMELX FGF9 ANGPTL4 HRAS FARP2 MMP7 DKK2 MSTN NPFF TGM2 EFEMP2 NGF UCN2 SFTPD TGFB3 ITIH2 LPA CSH2 CNTN4 CD24 UCN3 ADAM23 INHBE CSH1 BST1 RGMB FST LAMC1 CXCL16 NCAN IFNB1 APOB PROK2 VIP PDGFB NDP CXCL1 PPBP TFPI BMP2 LY86 B2M DLL3 NLGN1 SEMA4A WNT16 IBSP DLK1 IL10 COL9A1 NRG3 SERPINC1 TNFSF13 SCGB1A1 AHSG CSF2 MYOC RELN BMP4 CX3CL1 MMP13 TSHB ICAM1 SEMA3B SEMA3F OMG VEGFB CCL1 GDNF AMH SLIT2 GRP EREG FGF13 TG IL17F MELTF GDF7 CCL14 SYTL3 RLN2 SEMA3D SEMA7A CCL13 NTN4 CXCL6 HDC SEMA3E HCRT C4B DHH CXCL9 MFNG CXCL2 COL1A1 RSPO1 CSF3 DLK2 HSP90B1 POMC IFNA7 FGF6 FGF19 MMP9 ANGPT1 COL2A1 LAMA3 ANGPTL3 IL27 BGN COL4A6 LRPAP1 LIPH GALP EFNB2 CGB8 ADM2 CCL28 FBN1 CSF1 FGF20 GH1 PDGFD IL21 IL16 CAMP ALB TF PROC SHANK1 CCL22 CXCL11 FGF3 WNT7B COL9A2 XCL1 CCL3L1 CFAP276 IFNA13 CELA3B TNFSF13B IFNA6 NTNG2 CCL8 LCN1 FCN2 BMP5 PDGFA CEL PIGF ADAM10 IFNA8 GAD1 LHB NPW SEMA6D NPPA C1QB LAMA5 IAPP ANOS1 EDA MFAP2 IFNA17 IFNL3 LAMB1 APP CCL17 COL4A4 FGF14 COL6A3 IL3 SERPING1 COL6A1 LGALS3BP NLGN3 NMU LTA PRSS23 NRTN ADAM15 TAC4 LPL AFDN TNFSF12 INS IL12A F8 PTDSS1 VCAM1 FGG GNB3 PSPN C1QA KLK3 IL12B MBL2 IL2 NTF4 IL18 EBI3 CCL24 IL13 GNAI2 P4HB SLPI ZG16B NXPH1 NTN1 ECM1 TNFSF18 BMP3 TRH PTH2 TAC1 FGF11 TCN2 PDX1 BMP7 CCN1 C1QTNF5 DEFB103B EFNA4 ARTN COL7A1 CCL15 ADAM17 EFNA1 TNFSF10 ANGPT4 WNT3A PLG KNG1 DEFB103A CCL3L3 IL17A PRND UCN GPHA2 NCAM1 IFNA4 IGFL1 VEGFD IFNG TAC3 NXPH3 EDIL3 INHBA INSL3 ICAM4 NTN3 CCL4 AGT NPPB RPH3A TNFSF9 CALM3 WNT5A SERPINE1 QRFP IL31 CCL7 PON2 RAET1E IFNA14 NLGN2 COL1A2 OLFM2 PRL CCL11 C4BPA NODAL GNRH1 FSHB WNT1 NID1 RPS19 CORT COLQ ANGPT2 COL5A1 OSTN TNF PLTP MEPE HP NUCB2 CD55 HRG IL1RN CNTN2 PDYN FGF17 ADAM28 VIM RIMS2 IGFL2 PTH HGF FGF16 EGF FBLN2 DLL1 NID2 LEP LIF COL4A2 HLA-B ADAM9 SPP1 AZGP1 CFH INHBB GNRH2 LAMA1 F2 NRG4 MFGE8 IL1B GDF11 BMP6 FAT4 FGL1 FGF21 MLN PLAT APOC3 SHH CALCB PLAU EFEMP1 GHRL RIMS1 SFTPA1 PLA2G10 VWF CD70 SERPINE2 F7 GAST LAMC3 KRTAP4-12 ANGPTL2 PF4 PODXL2 L1CAM ADAM12 ASIP RSPO2 UTS2 CALR ULBP2 APOD CCN2 LTBP3 CHAD IGFL3 IFNL1 IL5 RBP3 FGF18 CCL5 RARRES2 COL5A3 WNT11 HAS2 SPINT1 CCL21 CLCF1 GH2 EFNA5 PNOC CNTF NRG1 WNT7A ADM CGN IL20 CPAMD8 DCN SST CCL25 ICAM3 TIMP3 HLA-E MDK ZP3 IGF2 SERPINA7 FGF7 SAA1 EFNB3 MATN1 FN1 SELPLG HLA-G AGRN CTHRC1 IFNA16 RNASE2 THBS2 IFNA2 TSLP AANAT S100A9 RGMA EPO QDPR COL11A1 SEMA3C GSTP1 GAS6 EDN2 IL15 CCL27 NPB SOST OSM PTHLH IFNA5 RLN3 NMB SPON2 PMCH LYZ CCL16 LTBP1 NTNG1 CCK REN PYY TIMP1 F10 MST1 A2M CLEC3A GDF2 CXCL12 EGFL8 TGFA SPINK1 DUSP18 MUC7 EDN3 IL22 BMP15 CD5L CD40LG PRLH CXCL13 GDF6 MIA PI3 HBEGF NTF3 COL14A1 IL38 RLN1 DEFB1 SORBS1 SEMA4C SFTPA2 ADIPOQ GNAS HLA-C PENK KITLG NRG2 FASLG PIP IFNA21 BMP10 C5 SERPINA1 GUCA2A CCL19 GDF5

Column: mmc2.xlsx-Table_S3-Unnamed_10
Genes (690): SCN8A KIR3DL1 KCNJ4 NPR3 XCR1 ADGRG1 HTR1D NMUR1 CDH5 KIR3DL2 CCR6 IL15RA SLC16A4 COL13A1 CNTN1 NECTIN1 GNRHR MC5R RXFP1 OPRL1 TRPC3 KEL ADRA2B TLR6 ITGB8 MAS1 PDE1A HMMR SIRPG ROR1 OR1E1 ROBO4 MTNR1A NPR2 NGFR KCND1 NPSR1 MET NPBWR2 ADGRL4 TLR2 GUCY2D GALR3 TACR1 ERBB4 CDH19 CELSR1 GPC2 EDNRB LSR AMFR TRAF2 HJV SCTR ROBO1 TLR9 CD46 KDR CALCRL SSTR4 GPR37 ITGAL KCNQ3 TNFRSF9 C5AR2 KIDINS220 IL7R PLXNB1 TREM2 GPR37L1 FGFR3 ITGB3 CSF1R TBXA2R TNFRSF10C PVR PTGDR CD9 NTRK1 SLC44A5 PLD2 CD82 NPBWR1 ADGRL1 IL17RC SORT1 SLC2A2 MARCO NT5E ACVR1C VANGL1 CD177 NPFFR1 CD3G HCRTR2 FGFR2 CXCR5 GABBR2 GP6 ROR2 LGR4 HTR2A FLT1 IL6ST MC1R CDH2 CRHR1 GPR39 TNFRSF11A CALCR RHBDL2 FZD9 DCHS1 NRXN1 TNFRSF8 DYSF PTPRA IL9R QRFPR PECAM1 OXTR IL22RA2 HTR1F CCR4 GHRHR NOTCH4 VTCN1 TNFRSF1B S1PR4 CSF2RB AQP1 RTN4R IL12RB1 AGTR2 ASGR2 FSHR ITGA4 KLRD1 IL21R NRP2 PROCR IL23R LHCGR CD74 CD53 SCN10A MRC2 EPHA5 CNTNAP2 ACKR2 F2R KCNQ1 IL6R BAMBI TNFRSF13B TACR3 KCNN4 UNC5A PLXNA3 ADGRL2 CD5 CD151 CATSPER1 RHAG CR1 GJB2 FZD1 NPY2R CD72 EPHA3 ERG28 HTR2B F2RL1 MGRN1 KIT MYLK EDA2R PLXNB3 CD27 GP1BA NRXN2 ADCY8 PTCH1 FAP S1PR1 ERBB3 MMP24 ACVR2B CCKAR SLC37A1 CLDN2 HTR4 SMO HTR6 PLSCR4 PRLHR TNFRSF13C IFNGR2 ROBO2 ZNRF3 ADRA2A PLXND1 KLRC2 CHRM3 OSMR MERTK CSF3R FZD7 SCARB1 ATP6AP2 LRRC4 NOTCH1 CLEC2B PTGIR TLR4 RTN4RL1 TNFRSF21 PGRMC1 TNFRSF14 ACVRL1 CX3CR1 LPAR4 PLXNA1 RPSA PTPRF CMKLR1 PDGFRA TNFRSF25 CAV1 KCNQ5 GRIN2C RXFP4 GPC5 SLC16A2 HRH1 LRP1 SELE ACVR1B HRH4 LMBR1L CD47 CD81 CCR3 ADIPOR1 KREMEN1 ACKR5 CSPG4 CHRM1 UNC5B EPHA7 NCSTN KLRC1 IL17RB IL22RA1 NECTIN4 GHSR HHIP ALK F11R MYLK2 TSHR TNFRSF4 CNR1 ENG IL13RA2 FPR2 EPHA6 ITGB2 CFTR ESAM FLT3 KCNJ15 MAG PGAP6 NTRK3 ITGA9 GPIHBP1 DCBLD2 TYRO3 NEO1 PLAUR NTRK2 TACR2 OPRM1 PTPRM PLXNA2 SLC18A2 ABCA1 NCR3 CXCR4 GALR2 OGFR BMPR1A CD19 IL1R1 ITGA5 TNFRSF11B SIRPA GPR135 PDE1B KIR2DL4 IL2RA ACKR1 HTR1E MFRP RYK IL1R2 GRM7 SELP NPR1 IL18RAP IL10RB CNGA2 AQP6 AGTR1 SSTR1 F2RL2 MST1R CD247 S1PR5 LGR6 ATP1A3 PTPRS GRIN2D EPHA1 FGFR1 PROKR1 EGFR TEK IL5RA KLB KCND2 TNFRSF10D CSF2RA BEX3 TGFBR1 LILRB2 CCR7 TLR7 UNC5C S1PR3 ITGA6 CD79A CD36 GFRA1 IL20RB GPR151 MC2R TSPAN1 SCN4A EPOR GFRA4 TYROBP CLEC4M MTNR1B CCRL2 SDC1 NPY1R LRP11 ITGB1 FPR1 LPAR2 PTPRG ITGA1 RET STRA6 ITGB6 LINGO1 CLEC10A TNFRSF10A RXFP3 NPTN GPC4 RAMP2 MUSK IL36R ITGA10 TFR2 OR1G1 GCGR FZD8 CACNA1C IL13RA1 CXCR2 SLC9C2 IFNLR1 LPAR1 IL17RA PLPP6 GRM3 PLA2R1 HRH3 SSTR2 NTSR1 TMEM222 IL11RA F3 HLA-F EPHB2 ACKR4 IGF2R GP1BB ADORA1 ADCY9 PTH1R CXCR6 LIFR RAMP3 MPL EDNRA RXFP2 FZD10 FZD6 CRHR2 FCER1A GLP2R GFRA3 PLXNA4 LDLR ACKR3 IL1RAPL1 CRLF1 DCC PROKR2 IGFLR1 ADGRB2 ADCY7 LYVE1 MCHR1 CCR2 NRXN3 CXCR1 CDON TLR1 HTR7 CCR1 KISS1R C3AR1 NMBR LAMP1 LRP5 ORAI2 CD44 LPAR3 LRP4 PTPRU CCR8 GPC1 TRAF3 CDH7 NTSR2 IL12RB2 UTS2R TMEM67 SORL1 EPHB1 CCR5 ERBB2 DRD2 FCGR1A CXCR3 EDAR ATRN TRPC5 CCR9 HRH2 NRCAM TGFBR2 GYPE PDGFRB TMPRSS6 FZD3 FLT4 AVPR1B CD93 LEPR EPHB3 PTPRB CACHD1 CNTFR TNFRSF19 IFNGR1 LRP8 GP9 PLGRKT MCHR2 NOTCH2 NPY5R FGFR4 ADIPOR2 IFNAR2 CD3D HFE ITGB7 SDC3 NECTIN2 IFITM1 KLRG1 JMJD6 F2RL3 TNFRSF12A GFRA2 PDE1C PTCH2 OPRD1 SLC45A3 IL2RB IGF1R LILRB1 CD1B EPHA2 BDKRB2 NOTCH3 APLNR FPR3 KCNA3 LY6G6C LGR5 CDH10 FZD2 SSTR5 CD1A TNFRSF10B EPHA8 IFNAR1 GPR75 FAS AMHR2 GHR NRP1 HTR2C IL3RA CNTNAP1 PLXNB2 GRPR AGR2 AVPR2 SCARF1 SSTR3 VIPR1 SORCS3 VLDLR ITGA2B FGFRL1 PTPRZ1 IL27RA BMPR1B NRSN1 P2RY14 CDH6 GPR162 OCLN SELL LILRA3 CD40 TNFRSF17 SLC18A3 ALOX5 ITGA8 EPHB4 P2RY12 ITGA2 CD28 FZD4 INSR KCNJ10 HTR1B LTBR TFRC ART1 IL31RA BCAM ADRB3 PTPRD CCKBR ITGA11 ITGAE SLC17A7 KREMEN2 ITGB4 ITGAD NPFFR2 MC3R HCRTR1 ADRB2 ITGAV GALR1 ST14 ADGRE2 NECTIN3 GUCY2C ITGAM NMUR2 CD48 UNC5D CCR10 SDC2 KIR2DS4 IL20RA PTH2R IL1RAP CANX APCDD1 TLR5 CD180 ITGA3 MAGED1 BMPR2 COL17A1 ITGAX FXYD6 THBD AXL GRM4 KIR2DL3 CD4 OPRK1 TNFRSF1A HTR1A ITGB5 ADORA2B TNFRSF6B DRD4 ERAP1 GRM5 CD109 ACVR1 SIRPB1 TNFRSF18 IL4R LY96 MC4R APLP2 TGFBR3 CD63 EPHB6 RAMP1 GIPR BDKRB1 TIE1 OLR1 DDR2 BOC LRP6 ROBO3 SDC4 MIP IL10RA MRGPRX2 CMKLR2 SCN5A MLNR FZD5 PTGDR2 EPHA4 HTR5A PLXNC1 ACVR2A ASGR1 IL2RG CLDN4 C5AR1 KLRK1 BRS3 ITGA7 DDR1 PHEX ADCY1 LRRC4C CHRNA4 TRHR MRGPRX1 ASIC3 NPY4R IL18R1 AVPR1A DPP4 ADCYAP1R1 DLK2 SLC5A11 P2RX7 MOG VIPR2 PRLR GLP1R GRM1 MCAM LRP2 KIR2DL1 SLC40A1

Column: mmc2.xlsx-Table_S4-MS
Genes (24): ATF3 POU5F1B SLC26A7 UPK2 TMEM215 CIB4 PHYHD1 RSPH6A VEGFA TULP1 PRR7 DIO1 PAX8 ZEB1 FOXH1 MEST TBX22 OTOS MT1F SELENOV ZNF726 RBBP8NL ADIG DMRT1

Column: mmc2.xlsx-Table_S4-Unnamed_1
Genes (22): OTOS ATF3 RHPN1 PRR7 FOXH1 RSPH6A PHYHD1 MT1F DIO1 CIB4 TBX22 ADIG DMRT1 ZNF726 VEGFA RBBP8NL INPP5J UPK2 POU5F1B ZEB1 MEST MRGPRE

Column: mmc2.xlsx-Table_S4-APH
Genes (36): RFX6 CEACAM5 HOXB9 LLGL2 PLS1 FOXA2 HNF4A SLC44A4 CXCL2 AGR2 CDX2 TBX10 TSPAN8 HNF4G GOLM1 HOXA13 TLX1 SP5 FOXA3 SPDEF EVX1 AGR3 HNF1A MNX1 CDX1 NKX2-3 HNF1B TFF3 MMP7 OLFM4 HOXB6 ISL1 IER3 CREB3L3 ERBB3 HOXB13

Column: mmc2.xlsx-Table_S4-Unnamed_4
Genes (37): MMP7 AGR2 GOLM1 HOXB6 TBX10 IER3 RFX6 CREB3L3 CEACAM5 HOXB13 SPDEF HOXA13 HNF4G FOXA2 AGR3 SLC44A4 CXCL2 CDX1 EVX1 TLX1 TFF3 HNF4A MNX1 PLS1 CDX2 HOXB9 NKX2-3 LLGL2 RAB11FIP1 OLFM4 FOXA3 HNF1B SP5 ISL1 ERBB3 TSPAN8 HNF1A

Column: mmc2.xlsx-Table_S4-LRH
Genes (39): ZNF831 BTN3A1 CD79A B2M ZBTB32 ZNF683 ITGB2 GZMH SPIB CXCL10 HAVCR2 PLA2G2D EOMES SLAMF7 GZMB CCL19 LAG3 TNFRSF14 SH3KBP1 GBP5 CXCL9 SP140 BTN3A2 IDO1 HSF5 MNDA PRF1 CD52 SPIC GFI1 CCL5 IRF4 IL32 ICAM1 PIM2 PAX5 GZMA ZNF80 CD40

Column: mmc2.xlsx-Table_S4-Unnamed_7
Genes (38): PLA2G2D HAVCR2 IRF4 ZBTB32 HSF5 IL32 CCL5 CCL19 TNFRSF14 ICAM1 IDO1 PAX5 ITGB2 CD52 ZNF831 GZMB GZMH CD79A SP140 CXCL9 BTN3A1 TBX21 MNDA GBP5 LAG3 CD40 GFI1 ZNF683 B2M APOBEC3G MIXL1 PIM2 SPIB SH3KBP1 CD27 GZMA EOMES SLAMF7

Column: mmc2.xlsx-Table_S4-KSH
Genes (45): SPRR2D ZNF80 COL3A1 KRT6B KRT13 IRF4 CSTA TBX21 SERPINB5 GJB2 MIXL1 ZBTB32 SPRR2E SPRR3 ZNF683 KRT16 DSG3 PI3 SPRR2A S100A9 TRIM29 FGFBP1 COL1A2 S100A7 HSF5 LAMB3 SPIC KRT6A RAB25 SPRR1B LY6D GFI1 LAMC2 ZNF831 S100A8 COL1A1 SP140 KRT17 LAD1 SPIB EOMES S100A14 KRT14 S100A2 PAX5

Column: mmc2.xlsx-Table_S4-Unnamed_10
Genes (47): S100A8 TRIM29 COL1A2 LAMB3 ZBTB32 LY6D SPRR3 PI3 S100A7 SPRR2E TBX21 SPIB KRT6A PAX5 SPRR2D LAMC2 RAB25 SP140 COL3A1 MIXL1 SPRR2A COL1A1 S100A2 KRT6B S100A9 CSTA SPRR1A S100A14 EOMES ZNF683 ZNF80 CLCA2 FGFBP1 DSG3 KRT14 SPRR1B SERPINB5 ZNF831 KRT17 KRT16 SPIC LAD1 GJB2 GFI1 KRT13 IRF4 TACSTD2

Column: mmc2.xlsx-Table_S4-MCH
Genes (34): PLSCR4 NEUROD2 LCAT CDH5 ANGPT2 CAVIN2 OLR1 ZFY OLIG1 DUSP1 TAL1 PAX2 TLR4 EMX1 POU3F3 SLC2A3 FLT1 HBB MYT1L VWF KDR CSF3R CLIC4 MYCBP2 MAEL TEK TBR1 ENTPD1 TLR2 CX3CL1 SOCS2 VSX1 ZBTB20 DLC1

Column: mmc2.xlsx-Table_S4-Unnamed_13
Genes (36): HBB POU3F3 CDH5 OLR1 ENTPD1 TBR1 VCAN OLIG1 ZFY VEGFB TAL1 MAEL PTGS1 TLR2 EMX1 SOCS2 CLIC4 NEUROD2 CX3CL1 MYT1L CAVIN2 DLC1 VWF TEK LCAT PLSCR4 EDNRB KDR SLC2A3 DUSP1 FLT1 MYCBP2 PAX2 ANGPT2 TLR4 ST18

Column: mmc2.xlsx-Table_S4-FSH; mmc2.xlsx-Table_S4-Unnamed_16
Genes (24): COMP ACMSD SLC5A8 CYS1 GLIS2 ZNF836 TLR3 IRX3 ALPK2 GRB14 GLMP LRP2 KISS1R NR1H2 COL8A1 SLC6A3 CLTRN EBF2 AGXT2 REN SIM1 MICA COL4A1 DNAJC1

Column: mmc2.xlsx-Table_S4-MSH
Genes (35): PDZD4 FOXD3 KIF15 NKX2-2 ASCL1 OLIG2 HMGB1 RIMS4 NKAIN4 BCAN DLL3 RND2 CTNND2 BAALC ZCCHC24 GPM6B LHX2 TUBB4A NR0B1 ZBTB8B HMX1 MMP16 APLP1 FOXG1 ENHO ARNT2 BLM CDC7 PBK BCHE ZIC1 POU3F2 SOX8 SMOC1 S100B

Column: mmc2.xlsx-Table_S4-Unnamed_19
Genes (37): ZIC4 ZBTB8B DLL3 ARNT2 RIMS4 BCAN BCHE MMP16 FOXG1 PBK PDZD4 LHX2 APLP1 S100B OLIG2 CTNND2 ZIC1 HMGB1 ASCL1 BAALC NKX2-2 RND2 CDC7 GBX2 POU3F2 KIF15 ENHO BLM NKAIN4 TUBB4A NR0B1 ZCCHC24 SMOC1 FOXD3 GPM6B SOX8 HMX1

Column: mmc2.xlsx-Table_S5-Gene
Genes (57): IL1A VEGFA MICA IFNA1 SLAMF7 KIR2DL2 ARG1 HLA-DQA2 ENTPD1 CD40LG HLA-C TNF VEGFB IL13 EDNRB HLA-DRB4 HLA-DPA1 ADORA2A ICAM1 TLR4 IL10 CD70 TGFB1 HLA-DRB1 IL1B SELP HLA-DRA TIGIT HLA-DQB2 BTN3A1 GZMA CX3CL1 CTLA4 ICOS IDO1 HLA-B HMGB1 MICB KIR2DL3 CXCL9 IFNA2 LAG3 HLA-DRB3 HLA-DQA1 HLA-A CD40 HLA-DQB1 HLA-DRB5 HLA-DPB1 KIR2DL1 BTLA IFNG PRF1 IL2 CD28 BTN3A2 IL4

Column: mmc2.xlsx-Table_S5-HGNC_Symbol
Genes (78): HAVCR2 ENTPD1 MICA IL1A IFNG HLA-DRB5 CXCL10 ADORA2A LAG3 HLA-B CD276 BTN3A2 IL1B VEGFA IL2RA HLA-DQB2 IFNA2 CXCL9 TNFRSF18 HLA-C ARG1 IL12A HLA-DRB3 TNFRSF4 TNFRSF14 ICAM1 KIR2DL3 HLA-DRB4 KIR2DL2 CX3CL1 IL10 TNF TIGIT TNFSF9 PDCD1 IFNA1 ICOS MICB CD40 CD70 CCL5 HMGB1 IL13 ICOSLG EDNRB HLA-DQA1 TGFB1 VEGFB CD274 HLA-DPA1 CD28 GZMA HLA-DRB1 TNFRSF9 BTN3A1 CTLA4 IDO1 BTLA HLA-A IL4 HLA-DQB1 SELP TLR4 PRF1 SLAMF7 ITGB2 CD40LG VTCN1 KIR2DL1 IL2 HLA-DRA CD27 PDCD1LG2 CD80 VSIR TNFSF4 HLA-DPB1 HLA-DQA2

Column: mmc2.xlsx-Table_S9-Unnamed_1
Genes (20): SLC26A7 SELENOV SCX FOXH1 CIB4 ADIG MEST PAX8 ATF3 MRGPRE TMEM215 DIO1 TULP1 OTOS PRR7 TBX22 RHPN1 INPP5J RSPH6A MT1F

Column: mmc2.xlsx-Table_S9-Unnamed_4
Genes (18): MUC2 CDX1 RNF186 KRT20 MEP1A REG4 CDX2 FABP2 TFF3 AIFM3 MUC3A BEST2 REP15 SMIM33 ZG16 ASCL2 CCL24 MUC12

Column: mmc2.xlsx-Table_S9-Unnamed_7
Genes (18): TNFRSF13C POU2F2 LTA P2RX5 POU2AF1 MS4A1 TNFRSF17 FCRL5 CD79B PLA2G2D IGLL5 FCRL3 CLECL1 CD79A CD19 SPIB CD22 CCR7

Column: mmc2.xlsx-Table_S9-Unnamed_10
Genes (19): LGALS7B LY6G6C DSG3 GPR15LG CERS3 CNFN SACK1C SBSN CSTA SPRR2A GJB2 IL1A KRT6B COL17A1 KRTDAP KRT10 LY6D RAET1L SPRR2E

Column: mmc2.xlsx-Table_S9-Unnamed_13
Genes (30): OLR1 TLR2 POU3F3 TEK ZBTB20 ANGPT2 MYCBP2 DUSP1 MYT1L CSF3R ZFY NEUROD2 PAX2 DLC1 PLSCR4 KDR TLR4 FLT1 TAL1 ENTPD1 CDH5 TBR1 CAVIN2 HBB SLC2A3 LCAT VWF OLIG1 CLIC4 CX3CL1

Column: mmc2.xlsx-Table_S9-Unnamed_16
Genes (10): CLTRN CYS1 ACMSD AGXT2 SLC6A3 LRP2 REN SLC5A8 KISS1R ALPK2

Column: mmc2.xlsx-Table_S9-Unnamed_19
Genes (20): IL17D DLL3 BAALC TUBB4A LHX2 CSPG5 GAP43 RND2 BCAN CTNND2 GPM6B SMOC1 NLGN3 NKAIN4 RHBDL3 BCHE SOX8 PDZD4 TTYH1 MAPK4
